Source: Rummagene, which extracts columns of genes from supplementary tables. Genes are given as human symbols even where the study used another organism, and not in the table's order.

Genes (1444): ABCA4, ABCC1, ABHD4, ABLIM1, ABO, ABTB1, ACAP1, ACKR2, ACKR3, ACP3, ACP6, ACRBP, ACSL1, ACSM3, ACTG1, ADA2, ADAM12, ADAM2, ADAM28, ADAMTS14, ADAMTS2, ADGRB1, ADGRE2, ADGRF1, ADGRF4, ADM, ADORA2B, ADPRHL1, ADPRM, AGO4, AGRP, AHNAK, AHNAK2, AJM1, AK4, AKNAD1, ALDH1A3, ALDH2, ALDH3A1, ALDH3B1, ALDOA, ALDOC, ALOX5, ALOX5AP, ALOXE3, ALPK1, ALPK3, ALS2CL, AMIGO2, AMPD1, AMPD3, AMZ1, ANG, ANGPTL4, ANGPTL6, ANKRA2, ANKRD12, ANKRD22, ANKRD24, ANKRD33B, ANKRD36B, ANKRD37, ANKS1B, ANKZF1, ANO6, ANO7, ANO9, ANXA1, ANXA2, AP3S1, APAF1, APBB3, APLP1, APOBEC3H, APOLD1, AQP3, ARB2A, ARFGEF3, ARHGAP22, ARHGAP29, ARHGAP30, ARHGAP4, ARHGEF10, ARHGEF37, ARHGEF38, ARHGEF7, ARID3A, ARID5A, ARK2C, ARL14, ARLN, ARMCX2, ARMH1, ARRDC3, ARRDC4, ARTN, ASB9, ASCL2, ASIC4, ASPG, ASPH, ATAD3C, ATF3, ATG14, ATG9B, ATL1, ATOH8, ATOSA, ATOSB, ATP10B, ATP1B1, ATP6V0D2, ATP6V1G2, ATP8B1, ATP9A, ATXN1, ATXN3, AVPR2, AXL, AZIN2, B3GNT4, B3GNT8, BAG1, BBC3, BBS9, BBX, BCAN, BCAS1, BCKDHA, BCKDK, BCL10, BCL11B, BCL2L15, BCL6, BDH2, BEND5, BEST1, BEX2, BEX4, BFAR, BHLHA15, BHLHE40, BIK, BIRC3, BIRC7, BLACAT1, BLNK, BMF, BMP4, BNIP3, BNIP3L, BOC, BPNT1, BRSK1, BSPRY, BTG1, BTN2A2, BTN3A2, C11orf65, C12orf76, C16orf89, C17orf107, C17orf58, C19orf38, C19orf67, C1R, C1RL, C1orf115, C1orf116, C1orf54, C2orf72, C2orf81, C3, C8orf58, C9orf50, CA11, CA4, CA5B, CA9, CABIN1, CABLES1, CACNG8, CALCOCO1, CALML3, CAMK1D, CAMK4, CAMKK1, CAPG, CAPN12, CAPN2, CARD14, CASP14, CATSPER1, CATSPERG, CAV1, CAVIN1, CBLB, CCDC110, CCDC183, CCDC184, CCDC187, CCDC28A, CCDC33, CCDC80, CCDC88B, CCDC92B, CCL28, CCN3, CCN4, CCN5, CCNG2, CCR1, CCR3, CD109, CD164L2, CD37, CD5, CD55, CD72, CDA, CDC42EP3, CDCA7L, CDH15, CDK19, CDKL2, CDKN1B, CDKN1C, CDON, CEACAM1, CELF5, CELSR3, CEMIP, CEP250, CERS1, CES3, CFAP20DC, CFAP251, CFAP300, CFAP36, CFAP53, CFAP69, CFAP96, CHD2, CHRNB1, CHRNB4, CIART, CIMAP3, CIMIP2A, CIMIP2C, CITED2, CKB, CLDN12, CLDND1, CLHC1, CLIP4, CLK1, CLK3, CLMN, CLSTN3, CLTRN, CMYA5, CNFN, CNNM1, CNOT8, COL11A2, COL13A1, COL17A1, COL1A1, COL20A1, COL27A1, COL28A1, COL4A3, COL4A4, COL5A3, COL6A1, COL6A2, COL6A6, COL7A1, COL8A2, COLEC10, COPZ2, COX20, CP, CPNE5, CPNE9, CPOX, CREBRF, CREG2, CRELD1, CRIP1, CRMP1, CRYBG2, CRYBG3, CRYM, CSF1R, CSGALNACT1, CSRNP1, CSRP2, CSTPP1, CTAGE15, CTNNA3, CTSV, CUL4B, CXCL17, CXCR4, CYB561D2, CYP1B1, CYP2W1, CYP3A5, CYSRT1, DAAM1, DAPK2, DAPK3, DAPP1, DARS1, DBP, DCAF12L2, DCST2, DDIT3, DDIT4, DDR1, DDTL, DDX41, DEGS2, DENND11, DENND3, DENND5A, DEPTOR, DET1, DHRS13, DHRS2, DHRS3, DHX32, DHX40, DIPK2A, DIXDC1, DLEC1, DLG4, DLL1, DMPK, DMRTA1, DNAAF1, DNAAF11, DNAH11, DNAH2, DNAH5, DNAH7, DNAJB2, DNAJC12, DNAJC18, DNAJC28, DNAJC4, DNASE1, DNM2, DOC2A, DOK3, DPCD, DPP4, DPYSL2, DPYSL4, DQX1, DRAXIN, DSC2, DSCAM, DSG2, DSP, DTNA, DTX1, DTX4, DUSP1, DUSP10, DYNC2H1, DYRK1B, EBF2, ECE1, EDA, EDARADD, EDN2, EEF1AKMT3, EEF2K, EFCAB13, EFEMP2, EFHB, EFNA1, EFNA3, EFNB3, EGFR, EGLN1, EGLN3, EHD2, EIF4EBP1, ELF3, ELF5, ELL2, EMILIN3, EMP3, ENO1, ENO2, ENOSF1, ENPP5, EPAS1, EPHA6, EPOR, EPS8L1, ERAP2, ERC2, ERCC5, ERO1A, ERRFI1, EVA1B, EVPLL, EXOC3L1, EXTL1, EZH1, F2R, F2RL3, FABP2, FABP6, FAHD1, FAM110C, FAM114A1, FAM117A, FAM117B, FAM13A, FAM162A, FAM163A, FAM167A, FAM168A, FAM174B, FAM177B, FAM186A, FAM216A, FAM219A, FAM227B, FANK1, FBN3, FBXL13, FBXL2, FBXL8, FBXO15, FBXO16, FBXO32, FBXO44, FCRLB, FEM1C, FER, FGD2, FGD5, FHIT, FILIP1, FKBP8, FLT4, FN3K, FNBP1L, FNDC11, FNIP1, FOS, FOSB, FOSL2, FOXD1, FOXH1, FOXN3, FOXO1, FOXO4, FREM3, FRRS1, FRY, FSCN1, FSIP2, FSTL3, FSTL4, FTCD, FTH1, FTL, FUT3, FUT6, FXYD3, FYN, GABARAP, GABARAPL1, GAD1, GADD45A, GADD45B, GALNT18, GALNT4, GANC, GAPDH, GAREM1, GARRE1, GBE1, GBP2, GDF15, GDF9, GEM, GEMIN8, GFPT2, GGT1, GGT7, GIPR, GJA1, GJA3, GLDN, GM2A, GNRH1, GOLGA6L10, GOLGA6L9, GOLGA7B, GOLGA8N, GOLPH3L, GP6, GPC3, GPI, GPNMB, GPR132, GPR146, GPR148, GPR155, GPR156, GPR157, GPR179, GPR61, GPR87, GPRC5A, GPRIN3, GRAMD1B, GRAMD1C, GRB7, GREP1, GRID2IP, GRIN3B, GRM4, GSN, GSTA4, GTF2IRD2B, GYS1, HACL2, HAPLN3, HBEGF, HBP1, HCAR1, HCFC1R1, HEMK1, HERC3, HEY1, HHIPL1, HHIPL2, HILPDA, HINFP, HK2, HLA-A, HLA-B, HLA-C, HLA-DMA, HLA-DQB1, HLA-DRB1, HLA-E, HLA-G, HMGCL, HMGCLL1, HMOX1, HOOK2, HOXA13, HOXA6, HPCAL4, HPN, HPSE2, HSBP1L1, HSD11B1L, HSD17B14, HSF4, HSPA6, HYAL1, HYAL3, ID2, IDS, IER3, IFFO1, IFT70A, IGF1R, IGFBP3, IGFBP5, IGFBP6, IGSF8, IKBIP, IL12A, IL17C, IL17RD, IL17RE, IL1RN, IL36RN, IL6R, ILK, IMMP2L, ING4, INHA, INSIG1, INSIG2, INTU, IPCEF1, IPMK, IQCN, IQUB, IRF2BP2, IRF6, ISG20, ISLR, ISM2, ITGA5, ITGA7, ITGB4, ITPR1, ITPRID2, ITPRIPL2, JAG2, JAK3, JAKMIP1, JAKMIP3, JAM2, JPH2, JRKL, JUN, JUNB, KCNB1, KCNC3, KCND1, KCNIP2, KCNK3, KCNMA1, KCNN1, KCNN4, KCNQ2, KCP, KCTD11, KCTD12, KDM3A, KDM4B, KDM4C, KDM5B, KDM6B, KDM7A, KIAA1217, KIF17, KIT, KLC3, KLF10, KLF6, KLF7, KLF8, KLHL24, KLHL31, KLHL35, KLRG2, KPNA7, KRABD4, KREMEN2, KRT15, KRT16, KRT19, KRT6A, KRT7, KRT80, KRT83, KRT86, KY, L3MBTL1, LAG3, LAMB3, LAMC2, LANCL3, LBHD1, LCN12, LDAF1, LDHA, LDHAL6B, LDHD, LDLRAD1, LENEP, LETMD1, LGALS1, LGALS8, LGR6, LHX6, LIMCH1, LIN37, LIPH, LIX1L, LMBR1L, LMBRD1, LMNTD2, LMO7, LMTK1, LMTK3, LNPK, LOX, LOXL2, LPAR3, LPAR6, LPIN3, LRATD1, LRP1, LRP2BP, LRP4, LRRC15, LRRC23, LRRC27, LRRC3, LRRC43, LRRC46, LRRC75B, LRRN3, LTBP2, LVRN, LXN, LY6D, LYPD3, LYSMD1, LZTFL1, LZTS3, MAB21L3, MACC1, MACROD2, MAF, MAFF, MALL, MAMDC4, MAMSTR, MANBA, MAP1LC3B, MAP2, MAP2K6, MAP3K8, MAP7D2, MAPK7, MAPT, MARCHF8, MAST1, MATCAP1, MB, MBTD1, MDGA2, MDH1B, MEF2C, MEIS2, METTL27, MEX3A, MEX3B, MFAP4, MGST3, MIB2, MID1, MIF, MIGA1, MIMS1, MINDY2, MKNK2, MLLT3, MLXIP, MMEL1, MMP11, MMP24, MNMIP1, MOSPD3, MPI, MPIG6B, MPZL2, MSANTD3, MSMO1, MST1R, MT1X, MTFP1, MTMR11, MTURN, MUC1, MUC20, MUC4, MUC5B, MXD1, MXI1, MYADM, MYH16, MYH7B, MYH9, MYO15A, MYO15B, MYO1B, MYO1E, MYO1F, MYO7A, MYOG, MYOM1, MYT1, N4BP2L1, N4BP3, NAA80, NADSYN1, NAGS, NAMPT, NAPSA, NARF, NATD1, NAV1, NCKIPSD, NDRG1, NEBL, NECTIN4, NEDD9, NEU1, NEXMIF, NFATC4, NFE2L1, NFIL3, NFKB2, NFKBIL1, NGEF, NGFR, NIM1K, NIPAL3, NIPSNAP3B, NKAIN4, NKPD1, NMB, NOD2, NOL3, NOS3, NOTCH3, NPC1L1, NPEPPS, NPPB, NPR3, NPRL2, NR3C1, NR4A1, NREP, NT5DC4, NTN4, NTNG2, NTRK2, NTSR1, NUAK1, NUDT13, NUDT17, NXN, NYAP1, NYNRIN, OBSCN, ODAD1, ODAM, OFD1, OGA, OLFM2, OLFML2A, OOEP, OPN3, OPTN, ORAI3, OSCAR, OSMR, OTULINL, OVOL1, OXSM, OXSR1, OXTR, P2RY1, P2RY11, P4HA1, P4HA2, P4HA3, PADI1, PADI2, PAG1, PAIP2B, PAM, PAPLN, PAQR5, PAQR7, PAX8, PBOV1, PBXIP1, PCDHB10, PCDHB11, PCDHB3, PCDHB6, PCDHB7, PCDHB9, PCDHGA4, PCDHGA5, PCDHGA6, PCDHGB1, PCDHGB2, PCDHGB3, PCDHGB4, PCED1B, PCMTD1, PCOLCE, PCP2, PCP4L1, PCSK4, PCYT1B, PDE4C, PDE4D, PDGFB, PDGFRL, PDK1, PDK3, PDLIM2, PDPN, PDZD7, PEAR1, PER1, PEX11A, PFKFB3, PFKFB4, PFKL, PFKP, PGAM1, PGK1, PGM1, PGM2L1, PGM5, PGRMC2, PHEX, PHF10, PHF21A, PHF24, PHLDA3, PHLDB3, PIAS2, PIGA, PIGP, PIK3IP1, PIM1, PIM3, PIP5KL1, PKD1, PKM, PLA2G4D, PLA2G6, PLAC8, PLAGL1, PLAUR, PLCD1, PLCH2, PLD1, PLEKHA2, PLEKHG1, PLIN2, PLOD1, PLOD2, PLXNA3, PLXNB3, PMEL, PMS2, PNCK, PNMA2, PNOC, PNPLA7, PNRC1, POFUT4, POLD4, POLL, POU2F3, PPAN, PPFIA4, PPFIBP2, PPM1N, PPME1, PPP1R13L, PPP1R15A, PPP1R3B, PPP1R3C, PPP1R3E, PPP1R3G, PPP2R2A, PPP2R5B, PRDM1, PRELID2, PRKAA2, PRKAB2, PRKCG, PRKG2, PROCA1, PROS1, PRPH, PRR29, PRRT2, PRSS16, PRSS53, PRSS8, PRTN3, PRUNE2, PSORS1C1, PTAFR, PTCH1, PTGER3, PTGER4, PTGES3L, PTGR2, PTGS1, PTK6, PTPN22, PTPN7, PTPRH, PTPRN, PXDC1, PXDN, PYGL, PYY, QPCTL, QSOX1, RAB11FIP5, RAB20, RAB24, RAB26, RAB33A, RAB39A, RAB3A, RAB9A, RAD51B, RAG1, RALGAPA2, RALGDS, RAP1GAP, RAP2B, RAPGEF5, RASA4, RASAL1, RASAL3, RASD1, RASD2, RASSF1, RASSF7, RBM43, RBM44, RBPJ, RCN3, RCOR2, RDH16, RELT, RETREG2, RFX3, RFX8, RGCC, RGS20, RGS22, RHCE, RHCG, RIBC1, RIMKLA, RIN1, RIN2, RIOK3, RIPK4, RIT1, RLF, RNASET2, RND3, RNF113A, RNF122, RNF125, RNF149, RNF181, RNF183, RNF208, RNF223, RNF224, RNF227, RNF24, RNF5, RNMT, ROBO3, ROPN1L, ROR2, RORA, RORC, RP1L1, RRAGD, RRAS, RSBN1, RSPH3, RTL5, RTL8C, RTN2, RUNDC3B, RUNX2, RYR2, S100A10, S100A2, S100A3, S100A4, S100A6, S100P, S1PR4, SALL4, SAMD14, SAMD4A, SAMTOR, SAP30, SASH1, SAT1, SBF2, SCAPER, SCARB1, SCD, SCGB1D2, SCN2B, SCN4B, SCN5A, SCNN1B, SCNN1G, SCRG1, SDC2, SDCBP2, SDK1, SDR16C5, SEC14L2, SEC14L4, SEC14L5, SEC61G, SEMA3B, SEMA4B, SEMA5B, SEMA6C, SEPTIN6, SERGEF, SERPINA1, SERPINE1, SERPINF2, SETBP1, SEZ6L2, SFMBT2, SFTPA2, SFTPD, SFXN3, SH2B2, SH2D4B, SH3BP2, SH3GL3, SHC2, SIRT4, SLC11A1, SLC12A6, SLC17A5, SLC1A6, SLC22A11, SLC23A1, SLC25A27, SLC25A45, SLC27A1, SLC28A1, SLC29A4, SLC2A1, SLC2A12, SLC2A14, SLC2A3, SLC2A4, SLC34A1, SLC34A3, SLC35E1, SLC35F3, SLC37A2, SLC38A2, SLC44A4, SLC44A5, SLC6A16, SLC6A19, SLC6A20, SLC6A3, SLC75A1, SLC8A3, SLC9A7, SLC9B1, SLCO4A1, SLCO4C1, SLIT1, SMAD9, SMIM10L2A, SMIM38, SMPD3, SMYD2, SNAI1, SNAP25, SNAPC3, SNCG, SNORC, SNTA1, SNTB1, SNX25, SNX30, SNX31, SORBS3, SORL1, SOWAHD, SOX4, SOX9, SPACDR, SPAG4, SPATA12, SPATA13, SPEF2, SPNS2, SPOCD1, SPOCK1, SPRY1, SPTB, SPTBN4, SRD5A3, SRGAP3, SRMS, SRPX, SRSF12, SSBP2, ST3GAL1, ST8SIA6, STARD4, STARD9, STAT6, STBD1, STC1, STC2, STRA6, STYK1, SUMF1, SV2A, SVOPL, SWAP70, SWT1, SYDE1, SYNE3, SYNGR3, SYT17, SYT8, SYTL3, SYVN1, TANC2, TAS1R3, TBC1D22A, TBC1D3L, TBC1D8B, TCAF2, TCEA3, TCN2, TCP11L2, TES, TET1, TEX19, TEX46, TFF3, TFR2, TGFB2, TGFBI, TH, THAP8, THBS3, THEM5, THEMIS2, TIMP2, TIPARP, TLCD3A, TLCD4, TLE6, TM4SF1, TMC4, TMEM102, TMEM123, TMEM130, TMEM132B, TMEM139, TMEM143, TMEM144, TMEM145, TMEM156, TMEM263, TMEM39B, TMEM40, TMEM45A, TMEM45B, TMEM59, TMEM59L, TMEM63C, TMEM67, TMEM74B, TMEM8B, TMEM91, TMEM94, TMEM95, TMPRSS13, TMPRSS7, TMSB10, TMTC2, TNFAIP3, TNFAIP8, TNFRSF11A, TNFRSF11B, TNFRSF14, TNIK, TNIP1, TNNC1, TNNI2, TNNT1, TNNT2, TNS2, TNXB, TP53INP2, TPI1, TPM2, TPO, TPP1, TRABD2A, TRADD, TRAM2, TRIB2, TRIM17, TRIM29, TRIM46, TRIM52, TRIM54, TRIM69, TRIM9, TRNAU1AP, TSC22D2, TSKU, TSPAN1, TSPAN10, TSPAN11, TSPAN32, TSPAN6, TSPO, TSPYL2, TTC21A, TTC9, TUBA1A, TUBA4A, TUBB3, TUFT1, TULP2, TVP23C, TXNIP, UACA, UAP1L1, UBC, UBXN6, UCN, UGT1A1, ULBP1, UNC5CL, UPK1A, UPRT, USP53, VANGL2, VAT1, VEGFA, VEGFB, VEGFC, VILL, VIM, VIPR2, VKORC1, VLDLR, VMP1, VPS37D, VTCN1, VWA7, WASF2, WDPCP, WDR54, WDR64, WDR93, WEE1, WEE2, WFDC3, WLS, WNT10B, WNT11, WNT9A, WSB1, WWC2, YEATS2, YIPF5, YPEL1, YPEL2, YPEL4, YPEL5, ZBED8, ZBTB10, ZBTB20, ZBTB25, ZBTB47, ZC3H12A, ZC3HAV1L, ZC4H2, ZDBF2, ZDHHC1, ZDHHC11B, ZDHHC9, ZFP14, ZFYVE1, ZKSCAN1, ZMAT4, ZMYM3, ZMYND10, ZMYND12, ZMYND8, ZNF112, ZNF12, ZNF160, ZNF165, ZNF185, ZNF221, ZNF23, ZNF234, ZNF25, ZNF264, ZNF284, ZNF285, ZNF292, ZNF33B, ZNF345, ZNF350, ZNF365, ZNF385C, ZNF395, ZNF396, ZNF397, ZNF404, ZNF419, ZNF436, ZNF490, ZNF511, ZNF525, ZNF528, ZNF548, ZNF550, ZNF558, ZNF573, ZNF581, ZNF610, ZNF654, ZNF699, ZNF790, ZNF836, ZNF84, ZNF841, ZSCAN30, ZSWIM4
Column: 44319_2025_651_MOESM5_ESM.xlsx-MCF-7_Up-external_gene_name

Genes (1864): A2ML1, A4GALT, AAGAB, AARS1, AASDHPPT, ABAT, ABCA3, ABCA7, ABCB8, ABCC10, ABCC3, ABCC9, ABCD3, ABCE1, ABCF2, ABHD13, ABHD15, ABHD17C, ABHD3, ABHD5, ABHD6, ABTB2, ACAT1, ACD, ACER3, ACOT2, ACOT4, ACOT7, ACOX2, ACP2, ACP7, ACSS1, ACTL6A, ACTR1A, ACTRT3, ADAM11, ADAMTS9, ADAP1, ADAT1, ADCK1, ADCY3, ADCY5, ADCY9, ADGRA3, ADGRB2, ADGRL1, ADI1, ADISSP, ADO, ADORA1, ADRA2C, ADRB1, ADRM1, ADSL, AEN, AGAP6, AGFG2, AGMAT, AGR3, AHSA1, AIFM1, AIMP2, AK1, AK6, AKAP5, AKIP1, AKIRIN1, AKR1B10, ALAS1, ALDH16A1, ALDH1B1, ALDH4A1, ALOX15, ALYREF, AMD1, AMIGO1, AMMECR1, AMPH, ANAPC7, ANGEL1, ANGPT4, ANK1, ANKRD13D, ANKRD30B, ANKRD34B, ANKRD40, ANKRD44, ANKRD52, ANTKMT, ANXA6, ANXA7, AOX1, AP1B1, AP5M1, APCDD1, APEH, APIP, APMAP, APOO, AQP11, AREL1, ARHGAP26, ARHGAP39, ARHGDIA, ARHGEF26, ARHGEF4, ARHGEF40, ARIH2, ARL13B, ARMC6, ARMC9, ARMCX4, ARNT2, ARPC1B, ARPC5L, ARSB, ART4, ASB13, ASF1B, ASPHD2, ASPNAT, ASPSCR1, ASRGL1, ATAD2, ATAD3A, ATAD3B, ATE1, ATF5, ATG4A, ATG4D, ATIC, ATOX1, ATP13A2, ATP1B3, ATP5F1A, ATP5F1B, ATP5MC1, ATP5MC3, ATP5MG, ATP6V0A2, ATP6V0B, ATP6V0D1, ATP6V0E2, ATP8A2, ATPSCKMT, ATR, ATRIP, AUNIP, AURKAIP1, AVEN, AXIN2, B3GALNT1, B3GALNT2, B3GALT6, B3GLCT, B4GALNT1, B4GALT5, B4GALT6, BAG2, BAG3, BAK1, BANF1, BBLN, BCAS3, BCAS4, BCL2L12, BCR, BEND3, BEND6, BEND7, BICDL1, BLM, BLMH, BMAL2, BOLA2B, BOP1, BRCA1, BRICD5, BRINP2, BRIX1, BRMS1, BTBD6, BYSL, C10orf143, C12orf43, C12orf60, C12orf75, C17orf67, C19orf47, C19orf73, C1QBP, C1QL1, C1orf122, C1orf216, C1orf53, C2CD2, C2CD4A, C5, C5orf22, C6orf141, C8orf88, C9orf78, CA12, CABCOCO1, CACYBP, CAD, CADM4, CADPS2, CALML5, CAMK2N1, CASKIN2, CASP3, CASTOR2, CBARP, CBX6, CCDC117, CCDC124, CCDC136, CCDC137, CCDC69, CCDC74A, CCDC74B, CCDC78, CCDC86, CCDC87, CCDC88A, CCDC9B, CCM2, CCM2L, CCND3, CCNE1, CCNE2, CCNJ, CCNO, CCNQ, CCR7, CCT2, CCT3, CCT4, CCT5, CCT6A, CCT7, CD22, CD320, CD36, CDC123, CDC20, CDC25A, CDC42EP2, CDC42SE1, CDC45, CDC6, CDC7, CDCA7, CDH13, CDH26, CDK11B, CDK2AP1, CDK5, CDK5R1, CDK5RAP1, CDR2, CDR2L, CEBPA, CEBPG, CENPB, CENPM, CENPN, CENPP, CENPU, CENPX, CEP170B, CEP19, CEP55, CEP78, CERS2, CERS4, CFAP157, CFAP184, CFL1, CGAS, CHAC1, CHAC2, CHAF1A, CHAF1B, CHAMP1, CHCHD10, CHCHD3, CHCHD4, CHDH, CHGA, CHKA, CHN1, CHORDC1, CHPT1, CHRNA5, CHST1, CHST10, CHST11, CHST3, CHST8, CHTF18, CHUK, CIAPIN1, CIB3, CIBAR1, CIP2A, CISD1, CISD3, CITED4, CKMT1B, CLCN5, CLDN23, CLEC11A, CLEC2D, CLEC3A, CLGN, CLN6, CLPSL1, CLPTM1L, CLSPN, CLSTN2, CLTB, CMC2, CMSS1, CMTM6, CNDP2, CNP, CNTLN, CNTNAP2, COA7, COASY, COCH, COL12A1, COL2A1, COMMD5, COPRS, COPS3, COPS9, CORO1A, CORO1B, CORO2B, CPM, CPSF2, CPSF3, CPSF4, CRACR2A, CRAT, CRELD2, CRY1, CS, CSE1L, CSK, CSMD3, CSTF2, CTDSPL, CTNNAL1, CTNS, CTPS1, CTSC, CTU2, CTXN1, CXCL12, CYB561A3, CYC1, CYCS, CYP26B1, CYP4V2, CYREN, CYSTM1, DAGLA, DCAF13, DCAF17, DCDC2, DCLRE1A, DCPH1, DCTPP1, DCXR, DDIAS, DDX10, DDX20, DDX21, DDX28, DDX31, DDX39A, DDX46, DDX5, DDX52, DDX56, DEF8, DESI1, DFFB, DGAT2, DGCR6L, DGKE, DGKQ, DGKZ, DHFR, DHRS11, DHX29, DHX30, DHX35, DHX9, DIO3, DIRAS2, DIS3L, DKC1, DKK1, DLD, DLGAP3, DNA2, DNAJA1, DNAJA3, DNAJB11, DNAJB5, DNAJC10, DNAJC9, DNM1L, DNMT1, DNMT3B, DOCK10, DOCK8, DOK7, DOLK, DONSON, DPF1, DPF3, DPH2, DPH3, DPH7, DPP3, DPYSL5, DRAP1, DRC11, DRC8, DRD1, DSCC1, DTD2, DTL, DTNBP1, DTYMK, DUS1L, DUSP2, DUT, DYNC2I2, DYNLT2B, DYRK3, E2F1, E2F2, E2F3, E2F4, E2F6, E2F8, EBNA1BP2, ECEL1, EDEM3, EEF1E1, EEF2KMT, EFR3B, EFTUD2, EGR3, EHD3, EHD4, EID2, EID2B, EIF2B2, EIF2B3, EIF2S1, EIF3J, EIF4E, EIF4G1, EIF5A, EIF5A2, ELAC2, ELAVL1, ELFN1, ELMO2, ELOVL2, ELOVL4, ELOVL5, EMC8, EMID1, EML3, EML4, EML6, EN2, ENHO, ENOX2, ENTPD1, ENTPD7, ENTR1, EOGT, EPHA2, EPHB2, EPHX1, EPM2A, EPS8, ERCC4, ERCC8, ERH, ERI1, ERP27, ESCO2, ESR1, ESRRA, ETF1, ETFA, ETNK2, ETV5, EVI5L, EWSR1, EXO1, EXOC2, EXOG, EXOSC1, EXOSC4, EXOSC6, EXOSC9, EXT2, EXTL3, FAABTP, FAHD2B, FAIM, FAM111B, FAM120C, FAM169A, FAM222A, FAM53A, FAM76A, FAM78A, FAM81A, FANCA, FANCE, FAR1, FARSB, FASTKD5, FAT4, FAXC, FBF1, FBLN2, FBP1, FBXL18, FBXL6, FBXO22, FBXO27, FBXO30, FDX1, FEM1A, FEN1, FGD3, FGF12, FH, FHDC1, FHOD3, FICD, FIGN, FJX1, FKBP4, FKBP5, FLAD1, FLVCR1, FMNL3, FOXC1, FOXF1, FOXI3, FOXM1, FOXP4, FOXRED1, FPGS, FRMD5, FSTL5, FTSJ1, FTSJ3, FURIN, FUT1, FUT4, FXN, FZD8, FZD9, G6PC3, G6PD, GABBR2, GAL, GALNT10, GALNT14, GALNT16, GALNT5, GALNTL6, GAREM2, GARS1, GART, GAS2L1, GATA2, GBA2, GBX2, GCDH, GCFC2, GCH1, GCLM, GCNT4, GDPD3, GFM1, GFOD1, GFRA1, GFUS, GGCT, GINS1, GINS2, GINS3, GINS4, GJB2, GK, GK5, GLA, GLDC, GLRX2, GLYR1, GMDS, GMNN, GNAZ, GNB1L, GNL3L, GNPNAT1, GOLIM4, GON7, GOT1, GOT2, GPAA1, GPATCH4, GPHRA, GPLD1, GPR135, GPR171, GPR27, GPR68, GPRIN1, GPS1, GRK3, GRWD1, GSC, GSKIP, GSS, GSTCD, GTF2A2, GTF2F2, GTF2H2, GTF3C6, GTPBP4, GYG1, GZF1, H1-10, H2AC12, H2AC14, H2AC16, H2AC4, H2BC14, H2BC3, H3C12, HABP4, HACD3, HAGHL, HARBI1, HARS1, HASPIN, HAT1, HAUS1, HAUS8, HCCS, HCK, HDAC9, HDGFL3, HEATR3, HEATR4, HEATR5A, HELLS, HERC2, HES6, HEY2, HGH1, HHEX, HIF1A, HIP1, HIRA, HLF, HMBS, HMCES, HMGA1, HMGB1, HMOX2, HNRNPA2B1, HNRNPAB, HNRNPM, HOXA10, HOXB1, HOXB9, HOXC11, HOXC13, HOXC8, HOXD8, HPD, HPDL, HPF1, HRH2, HS3ST3A1, HSD17B10, HSD17B4, HSP90AA1, HSPA14, HSPA2, HSPA4, HSPA5, HSPA8, HSPA9, HSPBAP1, HSPD1, HSPE1, HSPH1, HTRA1, HYCC1, HYKK, HYOU1, IARS1, IBSP, ICA1L, ICMT, IDE, IDH3A, IFNAR2, IFRD2, IFT54, IGDCC3, IGFBP4, IGFLR1, IGSF9B, IKBKG, IL17D, IL17RB, IL1R1, IL27RA, IL4R, IL6ST, ILF2, ILKAP, IMP4, IMPDH1, INPP1, INPP5J, INSYN1, INSYN2A, INTS15, IPO13, IPO4, IPPK, IQCE, IRAK1, IRF5, IRGQ, IRX2, IRX4, ISOC1, ITGAE, ITGB5, ITIH6, ITPK1, ITPR2, JADE2, JAK2, JDP2, JMJD8, JPH1, KALRN, KANK1, KAT14, KAZN, KBTBD6, KBTBD8, KCNG1, KCNG3, KCNJ3, KCNJ8, KCNK5, KCNV1, KCTD1, KCTD17, KHK, KIAA0930, KIAA1549, KIAA1586, KIF18B, KIF1C, KIF24, KIF26A, KIFBP, KITLG, KLB, KLC2, KLF16, KLHL18, KLHL22, KLHL25, KLHL29, KLHL4, KLHL42, KMT5A, KNOP1, KPNA1, KPNA2, KPNA3, KRT13, L3MBTL2, LACTB2, LAD1, LARGE2, LARP4, LARS2, LAT2, LCMT2, LCTL, LDHB, LDLRAP1, LETM1, LHX2, LIG4, LIMK1, LIN52, LINGO1, LLPH, LMF2, LMNB2, LMO4, LMX1B, LOC102724159, LOC102724200, LOXL3, LPCAT3, LRFN4, LRFN5, LRP2, LRP3, LRP8, LRPAP1, LRR1, LRRC4, LRRC45, LRRC59, LRRC73, LRRC8B, LRRFIP2, LRWD1, LSG1, LSM1, LSM10, LSM2, LTBP1, LTV1, LY6E, LYAR, LYPD6, LYSET, LYSMD2, LYZL2, MACF1, MACROH2A1, MAD1L1, MAFA, MAGEF1, MAK16, MAMLD1, MAN2A2, MANEAL, MANSC1, MAOA, MAOB, MAP4K2, MAP7D1, MAPK12, MAPK8IP1, MAPK8IP2, MAPK9, MAPKAP1, MAPKAPK2, MAPKAPK3, MAPRE1, MARCHF2, MARCHF3, MARS1, MARS2, MARVELD2, MAST2, MBNL3, MBOAT1, MCEE, MCIDAS, MCM10, MCM2, MCM3, MCM4, MCM5, MCM6, MCM7, MCM8, MCRS1, MCTP1, ME2, MED12L, MED27, MELK, MESP1, MESP2, METRN, METTL1, METTL2A, METTL2B, MFAP3L, MFHAS1, MFSD2A, MIA2, MICA, MICAL1, MICAL2, MICALL1, MICB, MICOS10, MIEN1, MIF4GD, MIGA2, MIIP, MIS12, MKKS, MLH1, MLYCD, MMP16, MOCOS, MOCS1, MON1A, MORN3, MPC1, MPC2, MPHOSPH6, MPV17L2, MPZL1, MRAS, MRM1, MRM2, MRM3, MRPL12, MRPL15, MRPL18, MRPL20, MRPL3, MRPL34, MRPL36, MRPL4, MRPL41, MRPL47, MRPL49, MRPL58, MRPS10, MRPS11, MRPS12, MRPS16, MRPS23, MRPS26, MRPS34, MRPS6, MRPS7, MRTO4, MSH6, MSMB, MSRA, MSTO1, MSX1, MTA2, MTARC1, MTARC2, MTCL2, MTERF3, MTHFD1, MTHFD2L, MTMR9, MTOR, MVB12B, MYBBP1A, MYBL1, MYBL2, MYCBP, MYCL, NAA10, NAA15, NAA40, NAA50, NAAA, NACC1, NACC2, NAE1, NALF2, NAP1L2, NAPA, NAPRT, NASP, NAT1, NAXE, NBEAL2, NBPF20, NBPF9, NCAM2, NCAPD3, NCAPH, NCBP1, NCDN, NCEH1, NDOR1, NDST1, NDUFA9, NDUFAF1, NDUFAF2, NDUFAF4, NDUFAF5, NDUFAF6, NDUFAF8, NDUFB1, NDUFS1, NDUFS6, NDUFS7, NDUFS8, NECAB1, NECTIN1, NEK3, NEK4, NES, NETO2, NEU3, NF2, NFIX, NFKB1, NGRN, NHERF1, NICOL1, NIN, NINJ1, NIP7, NIPA2, NKD2, NKX3-1, NME1, NME2, NMNAT2, NOC2L, NOC4L, NOL11, NOL6, NOL9, NOLC1, NOM1, NOP16, NOP2, NOP56, NOP9, NOPCHAP1, NPL, NPLOC4, NPM3, NPTXR, NQO1, NR2C2AP, NR4A3, NR5A2, NRARP, NRP2, NSFL1C, NSMCE4A, NSUN2, NSUN5, NTMT1, NTN1, NTRK3, NUDC, NUDT16L1, NUDT3, NUDT5, NUP188, NUP210, NUP42, NUP50, NUP93, NXPE3, NXPH3, NXT1, OAF, OBI1, ODC1, OGFOD1, OLFM1, OLFML3, ONECUT2, ORAI1, ORC1, ORC6, OSBPL3, OSBPL6, OSTM1, OTUD6B, OVOL2, OXCT1, OXLD1, OXNAD1, P2RX5, P3H1, PA2G4, PACC1, PACSIN1, PAK1IP1, PAQR3, PAQR4, PARD6A, PARK7, PARP1, PASK, PAX5, PBK, PC, PCBP4, PCCB, PCDHGC3, PCGF6, PCNA, PCNX3, PCP4, PCSK2, PCSK7, PCYT2, PDCD2L, PDE12, PDE6D, PDSS1, PEA15, PEF1, PEPD, PFDN2, PFKFB2, PGAM5, PGAP6, PGBD1, PGBD5, PGCKA1, PGP, PGR, PHF19, PHF5A, PHKG2, PHLDA1, PHLDA2, PHLPP2, PHTF1, PIGK, PIGM, PIGQ, PIGW, PIN1, PINX1, PIP4K2C, PIP5K1B, PITHD1, PITPNA, PITX1, PKD2, PKMYT1, PKN3, PLA2G4F, PLAAT2, PLAC1, PLBD1, PLCD3, PLGRKT, PLIN5, PLK3, PLXNC1, PMS1, PNKP, PNO1, PNP, PNPT1, POGLUT1, POGLUT2, POLA2, POLD1, POLD3, POLDIP2, POLE, POLE2, POLR1B, POLR1C, POLR1G, POLR2K, POLR2L, POLR3B, POLR3E, POLR3K, POMP, POP1, POP5, POP7, PORCN, PPA2, PPARGC1B, PPAT, PPIC, PPID, PPIF, PPIL1, PPM1E, PPM1G, PPP1R14C, PPP1R3D, PPP1R3F, PPP2CA, PPP2R2C, PPP4C, PPP4R4, PPP5C, PPRC1, PRDM11, PRDM16, PRDM6, PREB, PRELID1, PREX1, PRKACA, PRKAG2, PRKAR1B, PRKDC, PRMT3, PRMT6, PRPF19, PRPF4, PRRT3, PRRX2, PRSS12, PRSS22, PRSS23, PSEN2, PSG9, PSMA3, PSMA4, PSMA5, PSMA7, PSMB2, PSMB3, PSMB6, PSMC2, PSMC3, PSMC3IP, PSMC4, PSMC5, PSMD1, PSMD11, PSMD12, PSMD14, PSMD2, PSMD3, PSMD6, PSMD7, PSME2, PSME3, PSMG1, PSMG3, PSPH, PTGER2, PTGES2, PTPMT1, PUF60, PUM3, PUS1, PWWP3A, PXMP2, PXYLP1, PYCR1, PYCR2, PYCR3, PYGB, PYURF, QNG1, QRSL1, QSOX2, QTRT2, R3HDM1, RAB19, RAB23, RAB30, RAB37, RAB3IP, RAB5C, RAB5IF, RABEP1, RABIF, RAD51, RAD51C, RAD54L2, RAMP1, RAMP3, RANBP1, RANBP3, RANGAP1, RANGRF, RAPGEF3, RAPGEFL1, RASGEF1B, RASGEF1C, RASL10A, RASL10B, RASL11A, RASSF5, RBBP7, RBBP8, RBM14, RBM24, RBM45, RBP7, RCAN1, RCBTB1, RCBTB2, RCC2, RDH10, RECQL4, REEP1, REG4, RELL2, RET, RFC2, RFC3, RFC4, RFK, RFLNB, RFWD3, RHBDD2, RHBDD3, RHBG, RHOD, RHPN1, RIBC2, RIMBP3, RIMS3, RIOX1, RIPK1, RIPOR3, RIPPLY3, RLN2, RMC1, RMDN3, RNASEH1, RNASEH2A, RNASEH2B, RND2, RNF148, RNF157, RNF166, RNF207, RNF25, RNFT2, RPP25, RPP40, RPS26, RPS6KA4, RPS6KB2, RPS6KL1, RPUSD2, RRM2B, RRP12, RRP15, RRP1B, RRP36, RRP7A, RRP9, RRS1, RTCB, RTEL1, RTN4IP1, RTN4R, RTN4RL1, RUBCNL, RUFY3, RUSC1, RUVBL1, RWDD1, RWDD4, RXYLT1, RYR3, S100A1, S1PR3, S1PR5, SAC3D1, SACK1A, SACS, SAE1, SAR1B, SAXO6, SCAMP5, SCAP, SCFD2, SCLY, SCML2, SCO1, SCRIB, SCYL2, SDAD1, SDF2L1, SDK2, SDSL, SEC11C, SEC22C, SEC23B, SEC23IP, SEC61A2, SELENOI, SELENOT, SEMA3D, SEMA3G, SENP1, SENP3, SEPHS2, SEPTIN11, SERF1B, SERPINB9, SERPINF1, SETD6, SETD9, SF3A3, SF3B4, SFMBT1, SFXN2, SFXN5, SGK1, SGK3, SGPP1, SH2B3, SH3BP1, SH3RF1, SHC3, SHC4, SHISA8, SHQ1, SHROOM1, SIGMAR1, SIRAL1, SIRPA, SKA1, SKP2, SLC12A8, SLC12A9, SLC16A1, SLC16A14, SLC16A2, SLC16A6, SLC1A2, SLC1A3, SLC1A4, SLC20A1, SLC24A3, SLC25A10, SLC25A15, SLC25A16, SLC25A19, SLC25A20, SLC25A21, SLC25A25, SLC25A28, SLC25A32, SLC25A33, SLC25A35, SLC25A39, SLC25A44, SLC25A5, SLC26A2, SLC27A2, SLC27A4, SLC27A6, SLC29A1, SLC2A6, SLC2A8, SLC33A2, SLC35B1, SLC35B4, SLC35C1, SLC35D1, SLC35E4, SLC35F6, SLC35G1, SLC38A12, SLC39A14, SLC39A3, SLC39A8, SLC43A2, SLC45A4, SLC46A3, SLC47A1, SLC48A1, SLC4A11, SLC4A8, SLC52A2, SLC5A6, SLC68A1, SLC6A9, SLC71A2, SLC7A6, SLC9B2, SLCO3A1, SLIT2, SLITRK4, SMAGP, SMARCD1, SMC1A, SMC6, SMIM10L1, SMIM12, SMIM3, SMKR1, SMPD1, SMPD2, SNAPC5, SNF8, SNRNP40, SNRPD1, SNRPG, SNX19, SNX24, SNX7, SOAT1, SOBP, SOCS2, SOCS4, SOWAHA, SOX2, SP6, SPA17, SPAG1, SPAM1, SPATA2, SPATA33, SPATA9, SPC25, SPDEF, SPECC1L, SPHK1, SPINDOC, SPOUT1, SPR, SPRTN, SPRY4, SPSB4, SRA1, SRFBP1, SRL, SRM, SRP19, SRPK1, SRPRA, SRPRB, SRSF1, SRSF10, SRSF2, SRSF7, SSBP3, SSX2IP, ST3GAL2, ST7, STAMBPL1, STARD10, STARD7, STIM2, STIMATE, STIP1, STMN3, STOX1, STRAP, STRIP2, STUB1, STX2, STX3, STXBP5L, SUCLG1, SULT2B1, SUOX, SURF2, SUSD3, SUV39H1, SUV39H2, SVIP, SYCP3, SYNGR2, SYNJ1, SYNM, SYT10, SYT3, SYTL4, TACC1, TACO1, TAF13, TAF6, TAFA5, TALDO1, TANGO2, TANGO6, TARBP1, TASOR2, TBC1D24, TBC1D30, TBCE, TBX2, TCF19, TCHP, TCOF1, TCP1, TEAD4, TECPR2, TEDC2, TELO2, TESC, TESK1, TEX2, TEX30, TFAM, TFDP1, TFPI2, THAP10, THAP12, THAP7, THEM4, THOP1, THRA, THSD4, TIAM1, TIGAR, TIGD3, TIMELESS, TIMM10, TIMM17A, TIMM23, TIMM23B, TIMM50, TIMP4, TINAGL1, TIPIN, TJP1, TK2, TLCD1, TLCD2, TLN2, TM7SF3, TMC6, TMEM106C, TMEM117, TMEM138, TMEM147, TMEM168, TMEM175, TMEM177, TMEM178B, TMEM183A, TMEM185B, TMEM190, TMEM201, TMEM229B, TMEM267, TMEM33, TMEM37, TMEM38B, TMEM50B, TMEM64, TMEM70, TMEM9B, TMOD2, TMPO, TMPRSS2, TMT1A, TMTC1, TMX4, TNFAIP2, TNRC6C, TNS4, TOB1, TOE1, TOMM34, TOMM40, TONSL, TOR1A, TOR3A, TP53RK, TP63, TPD52L1, TPK1, TPMT, TRA2B, TRAF3, TRAPPC10, TRAPPC13, TRAPPC14, TRAPPC4, TRIM26, TRIM3, TRIM35, TRIM47, TRIM62, TRIM71, TRIP13, TRMT6, TRNT1, TRPC6, TSEN15, TSEN2, TSLIG3A, TSPAN13, TSPAN17, TSPAN33, TSPAN4, TSSC4, TST, TTC13, TTC38, TTC7A, TTC7B, TTC9B, TTF2, TTI2, TTL, TTPA, TTPAL, TUBB1, TUBG1, TUFM, TUSC1, TUSC2, TWNK, TXNDC9, TYRO3, TYW1, TYW2, UBB, UBE2A, UBE2F, UBE2G2, UBE2L3, UBE2N, UBIAD1, UBLCP1, UBP1, UBQLN4, UBR7, UCK2, UEVLD, UFD1, UFSP1, UGGT1, UGT2B15, UHRF1, ULBP2, UNC13B, UNC5A, UNC5B, UNG, UPK3B, UQCC2, UQCRFS1, URB2, USB1, USP13, USP31, USP38, USP39, UST, UTP11, UTP15, UTP18, UTP20, UTP4, VARS1, VASH1, VAT1L, VAX2, VBP1, VCP, VEPH1, VGF, VMA12, VPS16, VXN, WARS1, WDFY4, WDHD1, WDR4, WDR43, WDR46, WDR5, WDR53, WDR62, WDR76, WDR77, WFS1, WNK2, WNT4, WRAP73, WWC1, WWOX, XBP1, XK, XPO4, XPO5, XPOT, XPR1, XRCC2, XRCC3, XRCC5, XRCC6, YAF2, YARS1, YBX2, YIPF1, YKT6, YRDC, YWHAB, YWHAH, ZBTB2, ZBTB24, ZBTB46, ZC3H14, ZC3HC1, ZCCHC10, ZCCHC24, ZDHHC14, ZDHHC2, ZDHHC22, ZFAND4, ZGLP1, ZIC5, ZMPSTE24, ZMYND11, ZMYND19, ZNF142, ZNF30, ZNF318, ZNF346, ZNF35, ZNF354A, ZNF367, ZNF410, ZNF423, ZNF428, ZNF469, ZNF48, ZNF483, ZNF488, ZNF569, ZNF618, ZNF684, ZNF689, ZNF726, ZNF746, ZNF771, ZNF778, ZNF786, ZNF804B, ZNF81, ZNHIT2, ZNRF3, ZWILCH
Column: 44319_2025_651_MOESM5_ESM.xlsx-MCF-7_Down-ensembl_gene_id

Paper: PMC12852801 (part 8 of 11)
